Paper: PMC12886329
Gene lists read by software from the paper's tables and supplementary files (Rummagene). Names were converted to human gene symbols, whatever the organism studied; row order is not kept.

Column: 10238_2026_Article_2060.nxml-Table_1-Gene
Genes (9): ISG15, OAS2, GSDMD, OAS1, MX2, IL18, OAS3, IL6, MX1
